Paper: PMC12620812
Source: Rummagene, which extracts columns of genes from supplementary tables. Genes are given as human symbols even where the study used another organism, and not in the table's order.

Column: wjg-31-41-111174.nxml-Table_2-Related_enzyme
Genes (19): AKR1C3, APEX1, DHCR7, DUSP4, ENO1, FASN, FMO3, GSTZ1, HMOX1, KDM4C, LHPP, NNMT, PGAM1, PRMT9, PSTK, QSOX1, UCHL3, USP24, USP8
